Gene lists read by software from the paper's tables and supplementary files (Rummagene). Names were converted to human gene symbols, whatever the organism studied; row order is not kept.

Genes (473): A1BG, AASS, ABCG5, ACAA1, ACADL, ACADSB, ACKR5, ACOT12, ACSL1, ACSM2A, ADAMTS1, ADH6, ADRA1A, AGL, AGXT2, AKR1C3, AKR1D1, ALAS1, ALDH8A1, AMDHD1, ANGPTL1, ANGPTL3, ANGPTL4, ANGPTL6, ANK3, ANKRD30B, ANKRD55, ANLN, ANXA10, ANXA3, ARK2C, ARMCX3, ASAP1, ASL, ASPA, ASPM, ASPN, ASS1, ATAD2, ATG10, ATP6V1A, AURKA, BAG2, BBLN, BBOX1, BCKDHB, BCO2, BDH2, BGN, BHLHE22, BMP5, BMPER, BTG1, BUB1, C1R, C1RL, CAND2, CAP2, CARM1, CBX4, CCBE1, CCDC3, CCN1, CCNA2, CCNB1, CCNE2, CCT2, CD109, CD1D, CD24, CD46, CD5L, CD69, CDC25C, CDC37L1, CDC6, CDCA5, CDKN2A, CDKN2C, CDKN3, CENPE, CENPK, CENPL, CEP55, CETP, CFHR3, CFHR4, CFL1, CFP, CFTR, CHI3L1, CHST4, CKAP4, CLDN10, CLEC1B, CLEC4G, CLEC4M, CLGN, CLIC6, CLTRN, CLYBL, CNDP1, CNGA1, CNOT3, CNTN3, CNTN4, COL15A1, COLEC10, COPE, CP, CRHBP, CSTB, CTH, CTHRC1, CTNNA1, CUX2, CXCL12, CXCL6, CYP26A1, CYP2B6, CYP2C19, CYP39A1, CYP3A43, CYP4F2, CYP4V2, DBH, DCN, DDA1, DEPDC1, DEPDC1B, DEPDC7, DHODH, DHRS1, DIRAS3, DLGAP5, DMGDH, DNAJC12, DPT, DRAP1, DSEL, DTL, DTX1, DUSP5, DYNLL1, DYNLT5, E2F7, E2F8, ECM1, ECT2, EDNRB, EGR2, EHD3, ENO3, EPB41L3, EPB41L4B, EPHA2, EPHA3, EPHX2, ERAL1, ERLIN1, ERRFI1, ESR1, ESRRG, ETFDH, ETS2, EXPH5, FAM110C, FAM133A, FAM149A, FAM20B, FASN, FBLN5, FCGR2B, FCN2, FEZ1, FGFR2, FGL1, FGL2, FH, FIRRM, FLAD1, FLVCR1, FMO2, FOXM1, FOXO1, FREM2, FSTL5, G6PD, GABARAPL1, GABRP, GADD45B, GADD45G, GCH1, GCKR, GEM, GINS1, GLUL, GMNN, GNE, GOT1, GPM6A, GPR158, GRAMD1C, GREM2, GSPT2, GSTZ1, GYS2, H2AX, HAL, HAO1, HCLS1, HELLS, HGD, HGF, HGS, HJURP, HLF, HMGCS1, HMMR, HOOK1, HOXA13, HSP90AB1, HSPB1, ID4, IGF1, IGFBP3, IL13RA2, IL18R1, IL18RAP, IL1RAP, IL32, IL33, IL33R, IL4R, ILF2, IRF8, ISX, ITIH4, KANK4, KBTBD11, KCNJ16, KCNN2, KIF11, KIF14, KIF20A, KIF23, KIF2C, KIF4A, KLHL15, KLRB1, KLRF1, KMO, KRT19, LAMP1, LAPTM4B, LHX2, LIFR, LIPC, LMNA, LSM4, LSM7, LUM, LYRM2, LYVE1, MAD2L1, MAGEA1, MAGEA12, MAGEA6, MAN1C1, MAP2K1, MARCO, MASP2, MBL2, MCM10, MCM2, MCM3, MCM6, MCM8, MELK, MIF, MMUT, MND1, MRC1, MS4A6A, MS4A7, MSRA, MST1, MT1E, MT1H, MTHFD1, MXRA5, MYOM2, NAAA, NCAPG, NDC80, NDRG2, NEK2, NEU1, NPC1L1, NPY1R, NR1I2, NRCAM, NSUN6, NTF3, NUCB1, NUF2, NUPR1, OAT, OGDHL, OIP5, OIT3, OLFML3, P2RY13, P4HA1, P4HB, PABPC1, PAMR1, PANK1, PBK, PCDH18, PEA15, PEG10, PEMT, PFKFB1, PFKFB3, PFN1, PGLYRP2, PHYHIPL, PIK3C2G, PIR, PLAC8, PLCXD3, PLSCR4, PLVAP, POLE2, PPP1R16A, PRC1, PRCC, PRG4, PRKAG2, PRKAR2B, PRKDC, PROS1, PROZ, PRSS8, PSPH, PTGIS, PTH1R, PTTG1, PWWP3B, PXMP2, PZP, RAB25, RACGAP1, RAD51AP1, RASD1, RBM24, RCAN1, RCL1, RDH5, REG3A, RELN, RFC4, RFXANK, RGS2, RGS4, RGS5, RHOA, RIPK4, RNASEH2A, RNF125, ROBO1, RPLP2, RPS5, RPS7, RPS8, RPS9, RRM1, RRM2, RSPO3, SACK1D, SAE1, SAT1, SCOC, SCP2, SERPINA10, SERPINA4, SF3B4, SGK1, SHBG, SLC16A4, SLC17A3, SLC19A3, SLC25A39, SLC26A2, SLC27A2, SLC27A5, SLC29A1, SLC2A9, SLC38A2, SLC3A1, SLC41A2, SLCO1B1, SMAD5, SMYD3, SNX27, SOCS2, SOX9, SPART, SPATA18, SPC25, SPRY2, SRD5A1, SRD5A2, SSX1, ST3GAL6, STAB2, STEAP3, STIP1, STXBP6, SULF2, SULT1C2, SUZ12, SYNE1, TBX15, TCIM, TEK, TFB2M, TFPI2, TIMD4, TK1, TKT, TLCD4, TMEM100, TMEM106C, TMEM154, TMEM45A, TMEM71, TMEM97, TOMM40L, TP53I3, TPX2, TRIM16, TRIP13, TSLP, TSPAN12, TSPYL5, TTC36, TTC39A, TTK, TUBA1B, TUBE1, UBE2M, UBE2S, UBE2T, UGP2, UGT2B15, UHRF1, UNC93A, UPP2, VIPR1, VMO1, VSIG4, XK, YWHAH, ZFP1, ZFP36, ZFPM2, ZGPAT, ZIC2, ZNF674, ZSWIM5, ZWINT
Column: mmc2.xlsx-mergedGEO_DEG-Gene
Caption: Supporting Table S2

Genes (2023): A2M, ABCA10, ABCB1, ABCB7, ABCD1, ABCG1, ABHD17C, ABHD5, ABI3, ABL2, ABLIM1, ABTB3, ACE, ACKR3, ACO1, ACOT7, ACP5, ACP6, ACSL1, ACSL4, ACSL6, ACSM3, ACTA2, ACTN1, ACTN4, ACVR2B, ADAM12, ADAM19, ADAM8, ADAMTS17, ADAMTS6, ADCY3, ADCY4, ADCY9, ADD3, ADGRG1, ADGRG5, ADHFE1, ADORA2A, ADPRH, ADPRM, ADRB1, ADRB2, ADTRP, AFAP1, AFAP1L2, AFG1L, AFMID, AGAP3, AGBL3, AGPAT4, AGTPBP1, AHI1, AHNAK, AKAP19, AKAP5, AKR1C3, AKT3, ALB, ALCAM, ALDH1B1, ALDH3A2, ALDH5A1, ALMS1, ALOX5AP, ALPK1, AMACR, AMN1, AMY2B, ANK3, ANKEF1, ANKRD31, ANKRD35, ANKS1B, ANLN, ANO9, ANXA1, ANXA4, ANXA9, AOAH, AP1S3, APBA2, APC, APLF, APMAP, APOA2, APOBEC3A_B, APOBEC3B, APOBEC3C, APOBEC3D, APOBEC3G, APOBEC3H, APOC1, APOC2, APOE, APOH, APOL4, APP, AQP11, AQP3, ARAP2, ARHGAP11A, ARHGAP18, ARHGAP33, ARHGAP35, ARHGAP5, ARHGAP8, ARHGEF12, ARHGEF18, ARL10, ARL3, ARL4C, ARL4D, ARL6, ARMCX4, ARMCX5, ARMH1, ARNT, ARSD, ARSK, AS3MT, ASB2, ASB7, ASCL2, ASF1B, ASNSD1, ASPH, ASPHD2, ASPM, ASTN2, ATAD5, ATF3, ATL1, ATM, ATP10D, ATP11A, ATP1B1, ATP2B1, ATP2B4, ATP6V1D, ATP8B4, AURKA, AURKB, AUTS2, AVPI1, AXIN1, AXIN2, B3GLCT, B3GNT2, B4GALT6, BABAM2, BACH2, BARD1, BATF, BAZ2B, BBS12, BBS2, BBS5, BCAT1, BCL2L11, BCL2L15, BCL9, BCL9L, BCOR, BDNF, BEX3, BHLHE40, BICDL1, BIK, BIN2, BIRC5, BIVM, BMP2K, BNIP3, BRCA2, BRIP1, BRPF3, BST2, BTBD7, BTBD8, BTD, BTG2, BTG3, BTLA, BTN2A2, BTNL8, BUB1, BUB1B, C11orf21, C11orf65, C11orf71, C12orf42, C12orf75, C14orf93, C1QL3, C1R, C1orf162, C1orf21, C1orf74, C2orf15, C2orf81, C3, C3orf62, C5orf34, C8G, C8orf58, C8orf88, C9orf72, CA13, CA6, CAB39L, CACFD1, CACNA1I, CADM1, CALD1, CAMK1, CAMK2G, CAMK4, CAPG, CAPN12, CAPN3, CAPN5, CARD14, CARMIL1, CASP9, CATSPERB, CBLB, CBR3, CBX8, CCDC112, CCDC117, CCDC122, CCDC134, CCDC138, CCDC15, CCDC150, CCDC50, CCDC9B, CCL20, CCL23, CCL3, CCL3L1, CCL3L3, CCL4, CCL4L1, CCL5, CCNA2, CCNB1, CCNB2, CCND1, CCND2, CCNE1, CCNF, CCNG2, CCR1, CCR2, CCR5, CCR7, CCR8, CCRL2, CCSAP, CCT6B, CD109, CD160, CD200, CD200R1, CD244, CD248, CD27, CD28, CD300A, CD38, CD40LG, CD55, CD63, CD69, CD7, CD70, CD72, CD74, CD79A, CD80, CD81, CD82, CD86, CD9, CD99L2, CDC14A, CDC20, CDC42EP3, CDC42SE1, CDC45, CDC6, CDCA2, CDCA3, CDCA5, CDCA7, CDCA7L, CDCA8, CDH23, CDHR1, CDK1, CDK14, CDK20, CDK6, CDKN1A, CDKN2A, CDKN2B, CDKN2C, CDKN2D, CDKN3, CDYL, CEACAM1, CEBPD, CEMIP2, CEND1, CENPA, CENPE, CENPF, CENPH, CENPI, CENPM, CENPN, CEP112, CEP55, CEP68, CEP78, CERS6, CFAP210, CFH, CGREF1, CHCHD4, CHD7, CHEK1, CHEK2, CHI3L2, CHN1, CHN2, CHPF, CHST10, CHST12, CHST2, CIMAP1B, CIMAP2, CIMIP2B, CISD3, CIT, CKAP2, CKAP2L, CKAP4, CKS2, CLCF1, CLCN5, CLEC12A, CLIC3, CLIC5, CLIP2, CLN5, CLNK, CLSPN, CLSTN3, CLU, CLUH, CMC1, CMC2, CMKLR1, CNKSR2, CNN3, CNTLN, COL3A1, COL5A2, COL6A2, COL6A3, COLGALT2, COPRS, COQ3, CORO1C, COTL1, COX19, CPEB3, CPLANE1, CPLANE2, CPM, CPNE2, CPNE7, CPPED1, CRACR2B, CRBN, CRELD2, CREM, CRIM1, CRIP2, CRPPA, CSF1, CSF2, CSF2RB, CSGALNACT1, CST3, CST7, CSTF2, CTBP2, CTDSP2, CTLA4, CTNNA1, CTNNAL1, CTNND1, CTSA, CTSC, CTSD, CTSF, CTTN, CTTNBP2NL, CUX1, CX3CR1, CXCL13, CXCR2, CXCR4, CXCR6, CXXC5, CYB561, CYB561D1, CYBRD1, CYRIA, CYSLTR2, CYTH3, DAB2IP, DAPK2, DBH, DBN1, DCBLD1, DCHS1, DCLRE1A, DCLRE1B, DCUN1D2, DDIAS, DDIT4, DDX31, DDX43, DENND11, DENND4A, DENND5A, DEPDC1, DEPDC1B, DGCR6, DGKA, DGKE, DGKH, DHRS3, DIAPH2, DIAPH3, DIP2C, DKK3, DLG3, DLG5, DLGAP5, DMC1, DMD, DMXL2, DNA2, DNAAF2, DNAAF5, DNAH11, DNAI3, DNAJB9, DNAJC1, DNAJC27, DNHD1, DNMBP, DOCK3, DOCK7, DOCK9, DOLPP1, DPAGT1, DPCD, DPEP2, DPF3, DPH2, DPH5, DPP4, DRAXIN, DRC2, DRC4, DSC1, DSCC1, DSN1, DSTN, DTHD1, DTL, DTNBP1, DTWD2, DUSP1, DUSP10, DUSP16, DUSP2, DUSP4, DUSP5, DUSP6, DUSP8, DYNC2I2, DYNC2LI1, DYNLT3, DYRK2, E2F7, E2F8, ECI1, ECT2, EEF1AKMT3, EEF1B2, EEF1G, EEIG1, EEPD1, EFHD2, EGR1, EGR2, EHHADH, EIF3L, EIF4E3, EIF5A2, ELAC1, ELAPOR1, EML4, ENC1, ENKUR, ENOSF1, ENPP4, ENPP5, ENTPD1, ENTR1, EOLA1, EOMES, EPAS1, EPB41L2, EPB41L4A, EPDR1, EPHA1, EPHA4, EPHX2, EPS8L1, EPS8L2, EPSTI1, ERBB3, ERC1, ERCC8, ERI2, ERMN, ERMP1, ERP27, ERRFI1, ESCO2, ESPL1, ETF1, ETFBKMT, ETV1, ETV7, EVC2, EXD2, EXO1, EXPH5, EZH2, F11R, F2R, F5, FAAH2, FADS3, FAM111B, FAM117B, FAM153A, FAM169A, FAM171A1, FAM174B, FAM220A, FAM241A, FAM241B, FAM3C, FAM43A, FAM47E-STBD1, FAM8A1, FANCB, FANCG, FAR2, FARSB, FASLG, FASTKD1, FBLN5, FBXL14, FBXL16, FBXL18, FCER1G, FCGBP, FCGR2B, FCGR3A, FCGR3B, FCGRT, FCHO2, FCRL3, FCRL6, FCRLB, FDXR, FEN1, FGF2, FGFBP2, FGFBP3, FGR, FHAD1, FHIT, FHL2, FIG4, FILIP1L, FKBP14, FKBP1A, FKBP5, FKTN, FLNA, FLNB, FLT1, FLT3LG, FLT4, FMN1, FMNL2, FMO4, FOS, FOSB, FOXD2, FOXO1, FOXP3, FOXRED2, FRMD4B, FRY, FSD1, FSD1L, FUCA2, FUT7, FUT8, FXN, FXR2, FXYD2, FXYD6-FXYD2, FZD3, FZD6, GAB3, GABARAPL1, GADD45G, GAL3ST4, GALM, GALNT10, GALNT12, GALNT2, GALNT3, GANC, GAPDH, GARNL3, GARRE1, GBP2, GBP5, GBP6, GCNT1, GCSAM, GDPD5, GEM, GEN1, GFI1, GFOD1, GFPT2, GGH, GIMAP1, GIMAP1-GIMAP5, GIMAP5, GIMAP7, GIMAP8, GINS1, GINS2, GK5, GLB1L, GLB1L2, GLDC, GLIPR1L2, GLIPR2, GLS2, GLUL, GM2A, GNA15, GNB4, GNG4, GNGT2, GNLY, GNPDA1, GNPTAB, GOLGA7B, GOLIM4, GPA33, GPD2, GPLD1, GPR137B, GPR15, GPR155, GPR180, GPR183, GPR19, GPR25, GPR34, GPR55, GPR63, GPR68, GPRASP1, GPRIN3, GPX7, GRAMD1B, GREB1, GREB1L, GRPEL2, GSAP, GSN, GSTA4, GSTM1, GTSE1, GYS1, GZMA, GZMB, GZMH, GZMK, GZMM, H2AC12, H2AC14, H2AC15, H2AC6, H2AC8, H2BC15, H3C1, H3C12, H4C3, H4C8, HACD1, HAPLN3, HASPIN, HAVCR1, HAVCR2, HDAC11, HDAC6, HDAC7, HDAC9, HDGFL3, HDHD3, HEATR9, HECTD2, HECW2, HEMK2, HHAT, HINT3, HIP1, HIPK2, HIVEP3, HJURP, HK2, HLA-DMA, HLA-DMB, HLA-DQA1, HLA-DQA2, HLA-DQB1, HLA-DRA, HLA-DRB1, HLA-DRB5, HMGB2, HMGB3, HMMR, HMOX1, HNRNPAB, HNRNPLL, HOOK1, HOPX, HPCAL4, HPGD, HRG, HRH2, HROB, HSDL1, HSF5, HSPA1A, HSPA1B, HSPA1L, HSPA6, HTRA1, HYAL2, HYCC1, HYLS1, ICA1, ICAM2, ICOS, ID2, ID3, IER2, IER3, IFI27, IFI30, IFI44, IFI6, IFITM10, IFNAR2, IFNG, IFNGR1, IFT122, IFT22, IFT38, IFT56, IGF1R, IGFBP3, IGFLR1, IGIP, IKZF1, IL10, IL12RB2, IL15RA, IL18RAP, IL21R, IL23A, IL23R, IL2RA, IL2RB, IL6R, IL6ST, IL7, IL7R, INF2, INPP1, INPP5F, IPPK, IRF4, IRF5, IRF8, IRGM, ITGA1, ITGA2, ITGA5, ITGA6, ITGAD, ITGAE, ITGAM, ITGAX, ITGB1, ITM2A, ITM2C, ITPRIPL2, IVNS1ABP, JAG2, JAM3, JAML, JMJD4, JMJD7-PLA2G4B, JUN, JUNB, KALRN, KANK1, KBTBD8, KCNA3, KCNA6, KCNAB1, KCNAB3, KCNC4, KCND1, KCNH3, KCNK5, KCNQ1, KCTD11, KCTD17, KDELR3, KDSR, KHK, KIF11, KIF15, KIF18A, KIF18B, KIF19, KIF20A, KIF20B, KIF21A, KIF23, KIF27, KIF2C, KIF3B, KIF3C, KIF4A, KIF5C, KIFC1, KIFC3, KIR2DL1, KIR2DL3, KIR2DL4, KIR2DL5B, KIR2DS4, KIR3DL1, KIR3DL2, KIR3DS1, KLF11, KLF2, KLF3, KLF7, KLHL11, KLHL32, KLHL5, KLHL6, KLRB1, KLRC1, KLRD1, KLRF1, KLRG1, KMO, KNG1, KNL1, KPNA2, KPTN, KRABD4, KRT18, KRT72, KRT73, KRT81, KRT86, KYAT1, L2HGDH, LACC1, LACTB, LAG3, LAIR1, LAIR2, LANCL3, LAPTM4B, LAT2, LATS2, LAYN, LDHA, LDHAL6A, LDHB, LDLRAD4, LDLRAP1, LDOC1, LEF1, LEPROTL1, LGALS1, LGALS3, LGALS3BP, LGALS9, LGMN, LGR6, LIF, LILRA1, LILRB1, LIMK1, LIMS2, LIPC, LIPT2, LITAF, LMCD1, LMNA, LMNB1, LMNTD2, LMO4, LMO7, LNP1, LNX2, LOC389831, LPAR2, LPAR5, LPCAT1, LRATD2, LRFN4, LRIG1, LRP12, LRP2BP, LRP6, LRRC34, LRRC8D, LRRIQ3, LRRN3, LRTM3, LSR, LTB, LTB4R, LXN, LY9, LYAR, LYG2, LYN, LYST, LYZ, MACROH2A2, MAD2L1, MAD2L2, MAF, MAFF, MAGEE1, MAL, MALT1, MAML2, MAMSTR, MAN1A1, MANEAL, MAOB, MAP1B, MAP1LC3A, MAP2K3, MAP3K20, MAP3K21, MAP3K9, MAP4K3, MAP9, MAST4, MATCAP1, MATK, MBOAT1, MBOAT4, MBP, MCAM, MCF2L, MCM10, MCM2, MCM4, MCM5, MCM6, MCM7, MCUB, ME3, MED13, MED20, MEGF6, MELK, MEST, METRNL, MGAT4A, MGLL, MIB1, MICAL2, MICB, MICOS10-NBL1, MINDY4, MIPEP, MISO1, MKI67, MLC1, MLF1, MLH3, MLLT11, MLXIP, MMAA, MMAB, MMD, MOB3C, MOCS3, MORC4, MORN3, MPP1, MPP7, MPZL3, MROH7, MS4A1, MS4A6A, MSC, MSMP, MT1E, MTFR2, MTHFD1, MTHFD2, MTM1, MTMR8, MTREX, MTRR, MTSS1, MUC16, MUTYH, MVB12B, MX1, MXRA8, MYB, MYBL1, MYBL2, MYC, MYEF2, MYL6B, MYNN, MYO15B, MYO1E, MYO1F, MYO5C, MYO6, MYO7A, MYOM2, MYRF, MZB1, N4BP3, NAB1, NAB2, NABP1, NAMPT, NANOS1, NANP, NAP1L2, NAP1L3, NAPSA, NASP, NBL1, NBPF1, NCALD, NCAM1, NCAPG, NCAPG2, NCAPH, NCEH1, NCF4, NCKAP1, NCKAP5L, NCR1, NCR3LG1, NDFIP1, NDFIP2, NDRG1, NDRG2, NDST2, NEBL, NECAB1, NEDD1, NEDD9, NEIL1, NEIL3, NEK2, NEK3, NEK7, NELL2, NEMP2, NET1, NFATC1, NFATC2, NFE2L3, NFIA, NFIL3, NFKBIE, NFKBIZ, NHS, NHSL2, NIBAN1, NKG7, NLRP3, NLRP7, NLRX1, NME4, NME8, NMUR1, NOG, NOL4L, NOSIP, NPC1, NPDC1, NPEPL1, NPM3, NR1D1, NR3C1, NR4A1, NR4A2, NR4A3, NR5A2, NRBP2, NREP, NRIP2, NRSN2, NSG1, NT5DC3, NT5E, NTRK2, NUAK2, NUDT14, NUF2, NUP62CL, NUP88, NUSAP1, NXN, OAS3, OASL, OBSCN, OIP5, OLFM2, ORC1, ORC4, OSBP2, OSBPL3, OSBPL5, OSM, OTOF, OTUB2, OTUD1, OXCT1, OXNAD1, P2RY1, P2RY10, P2RY14, PABIR1, PABPC1L, PAFAH2, PAG1, PALLD, PALS1, PAM, PAPOLG, PAPSS2, PAQR4, PAQR6, PAQR8, PARD6G, PASK, PATJ, PATL2, PBK, PC, PCGF2, PCLAF, PCNA, PCSK1N, PCSK5, PCYOX1L, PDCD1, PDE3B, PDE4A, PDE7A, PDE7B, PDE8A, PDGFB, PDGFD, PDGFRB, PDK1, PDLIM4, PDLIM7, PDXP, PDZD4, PELI1, PELO, PERP, PEX11A, PEX12, PEX6, PFKFB3, PFKFB4, PFN4, PGBD1, PGBD2, PGBD4, PGM2, PHETA1, PHEX, PHF1, PHLDA1, PHLDB2, PHLPP1, PHOSPHO1, PHTF2, PHYKPL, PIF1, PIGW, PIK3AP1, PIK3IP1, PIK3R1, PIK3R3, PIK3R6, PILRB, PINK1, PIP4K2A, PIP5K1B, PITPNM2, PKIA, PKM, PKMYT1, PKP4, PLA2G12A, PLA2G4B, PLA2G4C, PLAC8, PLAG1, PLAGL1, PLAGL2, PLAUR, PLCB1, PLCG2, PLCL1, PLEK, PLEKHA1, PLEKHA5, PLEKHA7, PLEKHB1, PLEKHF1, PLEKHG1, PLEKHG2, PLEKHG3, PLEKHG4, PLEKHO1, PLEKHO2, PLK1, PLK4, PLPP1, PLS3, PLSCR1, PLXDC1, PLXNB2, PM20D1, PMAIP1, PMCH, PMEL, PMEPA1, PMP22, PNMA3, PNPO, POFUT4, POGLUT1, POLA2, POLD3, POLL, POMT2, PON2, PON3, POT1, POU2AF1, POU6F1, PPARG, PPIP5K1, PPM1F, PPM1L, PPM1N, PPP1R15A, PPP1R16B, PPP1R3D, PPP1R3E, PPP2R2B, PRC1, PRDM1, PRDM5, PRELID2, PRF1, PRH1, PRKAR1B, PRKAR2A, PRKCA, PRKCB, PRKCI, PRKN, PRMT2, PRMT5, PROCR, PROK2, PROX2, PRPF19, PRR29, PRR5L, PRRG4, PRRT2, PRSS23, PSAT1, PSEN1, PSKH1, PSRC1, PSTPIP2, PTCH1, PTGDR, PTGDS, PTGER2, PTGER4, PTGIS, PTMS, PTP4A2, PTPN11, PTPN22, PTPN7, PTPRK, PTPRM, PTPRN2, PTTG1, PVR, PXN, PZP, QPCT, QPRT, QSOX1, RAB11FIP1, RAB11FIP5, RAB27A, RAB27B, RAB30, RAB38, RAB3D, RAB3GAP1, RACGAP1, RAD51, RAD51AP1, RAD54B, RADX, RANBP6, RAP1GAP2, RARA, RASA3, RASGEF1B, RASGRF2, RASGRP2, RASGRP3, RASSF1, RASSF2, RASSF4, RBBP8, RBM44, RBP4, RBPJ, RCAN1, RCAN2, RCAN3, RCBTB2, RCC2, RDH10, REC8, RECQL4, RECQL5, REEP2, REG4, RELB, RERE, RETREG1, RFC2, RFX3, RFXAP, RGCC, RGS1, RGS12, RGS13, RGS16, RGS18, RGS2, RGS3, RHBDD1, RHOBTB3, RHOC, RHOU, RIPOR2, RMC1, RMDN2, RMI1, RMI2, RNASE6, RNF130, RNF141, RNF144A, RNF146, RNF157, RNF19A, RNF214, RNF26, ROGDI, ROPN1L, RPGRIP1L, RPL13, RPL13A, RPL14, RPL3, RPL34, RPL5, RPS13, RPS14, RPS23, RPS3, RPS5, RPS6, RPS6KA2, RPS8, RRAS2, RRM1, RRM2, RRS1, RSAD2, RSL1D1, RTKN2, RUNX2, RYR1, S100A10, S100B, S1PR1, S1PR4, S1PR5, SAC3D1, SACK1D, SAMD3, SAMSN1, SAP30, SAPCD2, SARDH, SART3, SASS6, SAT1, SATB1, SBK1, SBSPON, SCCPDH, SCD5, SCIMP, SCLY, SCML1, SCML4, SCN8A, SDC4, SDCBP2, SDE2, SDR39U1, SEC14L1, SEL1L3, SELL, SEMA4A, SEMA4B, SEMA6A, SEMA7A, SERINC5, SERPINA1, SERPINB6, SERPINE2, SERPINH1, SESN1, SESN3, SETD7, SETD9, SETMAR, SFMBT2, SFXN2, SFXN5, SGCD, SGK1, SGO2, SGPP2, SGSM2, SGSM3, SGTB, SH2D1A, SH2D1B, SH2D2A, SH3BGRL2, SH3BP5, SH3YL1, SHCBP1, SHPK, SIAE, SIDT2, SIK1, SIPA1L1, SIRPG, SKA3, SKIL, SLA, SLAMF1, SLAMF7, SLAMF8, SLC12A4, SLC12A7, SLC13A4, SLC14A1, SLC15A2, SLC15A4, SLC17A3, SLC17A9, SLC19A2, SLC1A7, SLC25A15, SLC25A17, SLC25A23, SLC25A25, SLC25A4, SLC25A44, SLC27A2, SLC29A1, SLC29A2, SLC2A11, SLC2A12, SLC2A3, SLC2A8, SLC30A4, SLC31A1, SLC35A2, SLC35G1, SLC37A3, SLC38A7, SLC39A1, SLC39A10, SLC40A1, SLC48A1, SLC4A10, SLC4A2, SLC4A4, SLC51A, SLC5A6, SLC6A16, SLC7A5, SLC7A6, SLC8B1, SLC9B2, SLCO3A1, SLCO4A1, SLCO4C1, SLFN12, SMAD1, SMAD5, SMAD9, SMAGP, SMC2, SMC4, SMCO4, SMG5, SMG8, SMIM10, SMIM14, SMIM3, SMOX, SMTN, SMUG1, SNAP47, SNED1, SNX10, SNX25, SNX32, SNX4, SNX8, SNX9, SOCS1, SOCS2, SOCS3, SOCS6, SORBS3, SORL1, SOX13, SPAG5, SPAG8, SPART, SPATA7, SPATS2L, SPC24, SPC25, SPDL1, SPECC1, SPEF2, SPIN3, SPINK2, SPINT2, SPIRE1, SPON2, SPOPL, SPRY1, SPTB, SPTBN5, SRD5A1, SRGAP2, SRGAP3, SRGN, SRRT, SRXN1, SS18L1, SSBP3, SSH1, SSX2IP, ST6GAL1, ST6GALNAC3, ST6GALNAC4, ST7, ST8SIA1, ST8SIA4, ST8SIA6, STAC, STAM, STAP1, STAP2, STARD3NL, STARD5, STAT3, STBD1, STIL, STK3, STK33, STK36, STK38, STK39, STMN1, STMN3, STOM, STPG1, STRBP, STX11, STX2, STXBP1, STYK1, SULT1B1, SUOX, SUSD1, SUSD3, SV2A, SWAP70, SYDE2, SYNE1, SYNGR3, SYNJ2, SYNJ2BP, SYNM, SYPL1, SYTL1, SYTL2, TAF4B, TAFA1, TAGAP, TANC2, TARP, TBC1D19, TBC1D4, TBC1D7, TBCD, TBCEL, TBX21, TC2N, TCEA3, TCEAL9, TCF4, TCF7, TCF7L2, TENM1, TENT5C, TES, TESC, TESPA1, TEX261, TEX30, TF, TGFBI, TGFBR3, THAP6, THEM4, THEMIS2, THNSL1, TIAM1, TICAM2, TICRR, TIGAR, TIGIT, TIMD4, TIMELESS, TIMP1, TIPE2, TIRAP, TJP3, TK1, TKTL1, TLE5, TLR1, TLR3, TM4SF19, TMCC2, TMCC3, TMEM116, TMEM121, TMEM123, TMEM14C, TMEM150A, TMEM169, TMEM185B, TMEM200A, TMEM204, TMEM220, TMEM237, TMEM255A, TMEM268, TMEM272, TMEM44, TMEM53, TMEM63A, TMEM64, TMEM71, TMIGD2, TMOD2, TMPO, TMPRSS3, TMT1A, TMTC4, TNF, TNFAIP3, TNFAIP8, TNFRSF10A, TNFRSF10D, TNFRSF12A, TNFRSF18, TNFRSF1B, TNFRSF25, TNFRSF4, TNFRSF8, TNFRSF9, TNFSF13B, TNFSF4, TNFSF8, TNFSF9, TNIK, TNIP3, TNK1, TNS3, TNS4, TOGARAM2, TOP2A, TOX, TOX2, TP53BP1, TP53I11, TP73, TPCN1, TPI1, TPM4, TPPP, TPRG1, TPRG1L, TPST2, TPX2, TRABD2A, TRAF3, TRAF5, TRAFD1, TRAK1, TRAPPC14, TRIB1, TRIM16, TRIM23, TRIM66, TRIO, TRIP13, TRIP6, TRMT1, TROAP, TRPM2, TRPS1, TSC1, TSC22D1, TSEN2, TSGA10, TSHR, TSHZ1, TSPAN13, TSPAN2, TSPAN32, TSSK4, TTC16, TTC21A, TTC22, TTC24, TTC38, TTK, TTYH2, TTYH3, TUBA1B, TUBB, TUBB4A, TUFT1, TULP3, TXK, TXLNB, TXNDC5, TXNIP, TYMP, TYMS, TYROBP, UAP1L1, UBA5, UBASH3B, UBE2C, UBE2E2, UBE2F, UBR3, UBTD2, UBXN2B, UEVLD, UHRF1, ULBP2, ULBP3, UNC119B, UNC45B, UNC93B1, UPP1, URB2, USP13, USP28, USP44, USP53, UST, VAC14, VAMP3, VASH2, VAV2, VCAM1, VCL, VDR, VIPR1, VIRMA, VKORC1L1, VPS33B, VPS54, VSIG1, VSIG10, VSIG8, VTN, WARS1, WDR19, WDR35, WDR47, WDR76, WHRN, WNT1, WNT10A, XBP1, XCL1, XCL2, XRCC2, XRRA1, ZBED2, ZBED8L, ZBTB10, ZBTB14, ZBTB16, ZBTB21, ZBTB22, ZBTB32, ZBTB42, ZBTB43, ZBTB6, ZC2HC1A, ZC3H12B, ZC3H12C, ZC3HAV1L, ZCCHC14, ZCCHC3, ZCWPW1, ZDBF2, ZEB2, ZFHX3, ZFP28, ZFP3, ZFP36L1, ZFP37, ZFP69B, ZFP82, ZIK1, ZKSCAN4, ZMAT1, ZNF10, ZNF136, ZNF14, ZNF148, ZNF165, ZNF180, ZNF181, ZNF185, ZNF20, ZNF202, ZNF221, ZNF222, ZNF223, ZNF232, ZNF25, ZNF256, ZNF260, ZNF276, ZNF324, ZNF331, ZNF33B, ZNF343, ZNF347, ZNF35, ZNF354C, ZNF365, ZNF416, ZNF433, ZNF438, ZNF439, ZNF440, ZNF442, ZNF45, ZNF468, ZNF485, ZNF487, ZNF502, ZNF518B, ZNF526, ZNF527, ZNF528, ZNF532, ZNF549, ZNF551, ZNF554, ZNF563, ZNF565, ZNF571, ZNF577, ZNF582, ZNF596, ZNF600, ZNF610, ZNF613, ZNF623, ZNF670, ZNF671, ZNF681, ZNF683, ZNF684, ZNF70, ZNF708, ZNF71, ZNF713, ZNF714, ZNF724, ZNF77, ZNF778, ZNF782, ZNF79, ZNF80, ZNF81, ZNF821, ZNF844, ZNF850, ZNF853, ZNF91, ZNRF1, ZSCAN18, ZSCAN23, ZSCAN32, ZSWIM5, ZSWIM6, ZWINT, ZXDC, ZYG11B
Column: mmc10.xlsx-Time_diff_all_CD8_Class_I-ensembl_gene_id; mmc10.xlsx-Time_diff_all_CD8_Class_I-external_gene_name; mmc15.xlsx-CD8_Class_I-external_gene_name
Caption: Supporting Table S10

Paper: PMC10011506 (part 1 of 2)
